Paper: PMC6146522
Gene lists read by software from the paper's tables and supplementary files (Rummagene). Names were converted to human gene symbols, whatever the organism studied; row order is not kept.

Column: 40880_2018_326_MOESM3_ESM.xlsx-L_panelfinal-Unnamed_3
Caption: The targeted genes and mutations are listed in Additional file **3**  Additional file 3: Table S3. Targeted genes and mutations in the cancer hotspot mutation (CHM) panel
Genes (268): TP53, MTOR, MORF4L1, EP300, MTMR9, EPHA3, SPEN, SLC23A2, SLC10A1, KDM6A, CAMSAP1, RNPC3, GATA3, SALL1, FGFR1, ERBB2, NME8, RNF43, LRP12, ASIC2, BRCA2, NARS2, MECOM, RB1, NF2, SMAD4, KLHL27, MOSPD1, GON4L, CCL20, LRIG2, LEPR, FGFR2, BAP1, SRSF2, ATRX, CASP5, JAK2, TGFBR2, SNRNP40, KCNJ5, YEATS2, DRD5, PTHLH, KPNB1, ABHD17A, APC, ASTE1, FOLH1, CTCF, PBRM1, STK11, XPC, KMT2C, CDC123, AKT1, FAT1, IKZF1, TRRAP, SMARCA4, SMO, MET, ARSJ, SPRED3, KMT2D, CDH1, TRIM49C, PCDH15, AGXT2, PTPN11, SF3B1, DNAH7, ARID2, LRP1B, PTPRT, SMAD2, RIC3, TRDN, C21orf140, TPTE, RET, NOTCH2, NFE2L2, HRAS, MLLT3, CCNC, WT1, RPL30, GNA11, PDGFRA, ARHGAP5, ASXL1, MYD88, TERT, NF1, GMEB1, ATG2B, CDC42BPA, MPL, PIK3CA, IDH1, CALR, MBIP, CSMD1, MZB1, KIT, KLF4, TCF7L2, FIP1L1, RELN, SPOP, MTUS1, TRAF7, RMI1, MYO1A, YPEL2, PPP1R12B, EIF4EBP2, GNAQ, RNF5, CDC73, BCR, TMEM60, CNPY3, H3-3B, CBL, HLA-A, CTNNB1, CEBPA, PNLIPRP3, SNX21, ABL1, GRIN2A, SMARCB1, TVP23C, ARHGAP28, KPNA1, LAMC3, PREX2, NOTCH1, EGFR, CCDC85A, TSHR, ZNF704, PKD2, CDKN2A, ARMH3, SRC, HDAC4, KLRF1, ALK, PLEKHM3, HM13, PTEN, GCSAML, OR5H6, CHD2, HLA-B, BCOR, ABCG1, BRAF, CFAP54, COL2A1, PHF20L1, MYH9, NCOA3, PPP2R1A, USF3, AR, AKAP9, IDH2, KDR, KCNT2, ATR, USP8, H3-3A, FOXL2, MAP2K2, CXCR4, CRLF2, TCHH, NTM, CISD3, MAP2K1, TARS3, ARID1A, HNF1A, HRNR, CCND1, MCC, OR5T2, STAG2, MEN1, DNAH5, ERBB3, NEFH, DUSP10, AMER1, MAML3, MTUS2, ROS1, HRCT1, CAMTA1, RBBP8, KMT2A, JAK3, NRAS, KRT8, ELFN2, RBM10, ESR1, RIMS2, ATM, VHL, MAPK1, TRIM49, DOCK3, NPM1, ZBTB16, PPCS, IL6ST, C9orf78, MLH1, CSF1R, ZNF185, PAXIP1, RPL22, RANGAP1, NLRP8, FRMPD3, FAT4, HMGCS1, SEMA6D, KRAS, FOXA1, HMGN5, DNMT3A, PRKACA, FLT3, CASP8, CIC, RICTOR, PPP1R3E, FANCD2, CREBBP, ERBB4, DNAH10, POLE, ZFHX3, FBXW7, PSIP1, TPPP, DICER1, ZNF285, PDE6B, GNAS, PIAS1, NASP, VCL, MED12, PIK3R1, RABGAP1, SMG1, TRIM64B, RAB1B, SHKBP1, FGFR3, HMMR
